Gene lists read by software from the paper's tables and supplementary files (Rummagene). Names were converted to human gene symbols, whatever the organism studied; row order is not kept.

Genes (45): APCS ATF3 BAX BCL2 BRCA1 BUB1 CCNA2 CCNB1 CD72 CD81 CDKN1A CDKN1C CDKN2A CDKN2B CFLAR EEF1A1 EIF2B1 EIF3B EIF3I EIF4E EP300 FAS FASTK GAS1 GNAS HSPA8 IFI27 IFNGR1 IRF7 JUN LMNA MAPK10 MAPK3 NFKB1 NFKB2 POU5F1 RB1 RPS19 RUNX3 S100A4 S100A6 S100A8 S100A9 SOCS1 VEGFC
Column: 41598_2019_Article_41740.nxml--Protein_Name
Caption: were extracted, which were studied by either Western blot or real-time PCR analyses (Table **3**)  Expression of genes grouped according to biological roleMicroarrayAPOPTOSISExtrinsic pathwayCFLARFASFASTKIFI27NFKB1NFKB2Intrinsic pathwayBAXBCL2Caspase 9DIFFERENTIATIONAPCSCD81IGHMLMNAPOU5F1RPS19RUNX3ONCOGENES/TUMOR SUPPRESSORSATF3BRCA1CDKN1ACDKN1CCDKN2ACDKN2BEP300IRF7JUNRB1SIGNALLINGGNASHSPA8IFNGR1MAPK10MAPK3S100A4S100A6S100A8S100A9SOCS1VEGFCCELL CYCLEBUB1CCNA2CCNB1CD72GAS1TRANSLATION INITIATIONEEF1A1EIF2B1EIF3BEIF3IEIF4EIMPDH

Paper: PMC6438963
